Paper: PMC12790996
Gene lists read by software from the paper's tables and supplementary files (Rummagene). Names were converted to human gene symbols, whatever the organism studied; row order is not kept.

Column: mmc3.xlsx-Table_S7-Unnamed_7; mmc3.xlsx-Table_S7-Unnamed_8
Genes (7): ANXA6, IFNLR1, IL12B, MFN2, PLOD1, RUNX3, TNIP1

Column: mmc4.xlsx-Table_S9-Table_S9_Gene-based_high-confidence_pLoF_burden_test_results_related_to_Figure2
Genes (1888): A2ML1, A3GALT2, AACS, AASDH, AASS, ABCA10, ABCA12, ABCA13, ABCA3, ABCA4, ABCA6, ABCA7, ABCA8, ABCA9, ABCB5, ABCC10, ABCC12, ABCC2, ABCC3, ABCC6, ABCG2, ABCG5, ABHD1, ABHD12, ABHD12B, ACACB, ACAD10, ACD, ACE, ACLY, ACMSD, ACOT11, ACOX3, ACP7, ACSBG2, ACSF3, ACSM6, ACTR5, ADAM18, ADAM2, ADAM32, ADAM33, ADAM7, ADAM8, ADAMTS12, ADAMTS13, ADAMTS14, ADAMTS20, ADAMTS7, ADAMTSL3, ADCK2, ADCY4, ADCY7, ADGRD1, ADGRD2, ADGRE2, ADGRF3, ADGRF4, ADGRV1, ADRB3, ADSS1, AEN, AFG2A, AFG2B, AFM, AGBL2, AGBL3, AGL, AGMO, AGXT, AHI1, AIFM3, AK9, AKAP12, AKAP9, AKNAD1, AKR1A1, ALDH16A1, ALDH2, ALDOC, ALKBH1, ALKBH2, ALMS1, ALOX15, ALPK1, ALS2CL, AMPD3, AMY2B, AMZ1, ANAPC1, ANGPTL5, ANKAR, ANKDD1B, ANKK1, ANKLE1, ANKMY1, ANKRD23, ANKRD26, ANKRD27, ANKRD30A, ANKRD33, ANKRD35, ANKRD36, ANKRD42, ANKRD60, ANKRD7, ANKUB1, ANKZF1, ANO10, ANO2, ANO5, ANO7, ANXA3, ANXA6, AOC2, AOC3, AOX1, AP5Z1, APBA3, APIP, APLF, APOL5, APP, APPL2, ARHGAP11A, ARHGAP19, ARHGAP8, ARHGEF28, ARHGEF38, ARHGEF5, ARL13B, ARMC6, ARMC9, ARPP21, ARRDC2, ART3, AS3MT, ASAP3, ASB10, ASB14, ASB15, ASB16, ASCC1, ASIC4, ASPG, ASPM, ASXL1, ATAD3C, ATG16L2, ATG9B, ATM, ATP10B, ATP11B, ATP12A, ATP13A5, ATP1A4, ATP23, ATP2C2, ATP5MF-PTCD1, ATP6V0A2, ATP6V0A4, ATP7B, ATP8B3, ATP8B4, ATP9B, ATR, ATRAID, AXDND1, B3GNT4, B4GALT7, BAG1, BAIAP3, BAZ2A, BBOF1, BBOX1, BBS2, BCAT1, BCHE, BCS1L, BDKRB1, BDP1, BIN3, BIVM-ERCC5, BLK, BMP2K, BNIP5, BOC, BPI, BPIFA3, BRCA1, BRCA2, BRF2, BRWD1, BSCL2, BTN2A1, BUB1B, C10orf90, C10orf95, C11orf42, C16orf46, C16orf95, C16orf96, C19orf44, C1QTNF9B, C1orf167, C1orf50, C1orf87, C20orf173, C22orf15, C2CD3, C2orf80, C3orf49, C4orf50, C4orf54, C5orf22, C5orf34, C6orf89, C7, C8A, C8B, C8G, C8orf58, C9, C9orf43, C9orf50, CA12, CA9, CABIN1, CABP2, CABS1, CABYR, CACNA1H, CACNG6, CALCR, CAPN10, CAPN11, CAPN12, CAPN13, CAPN2, CAPN9, CAPS2, CARD14, CARD8, CASKIN2, CASP5, CATSPER1, CATSPERG, CATSPERT, CAVIN2, CBLB, CC2D2A, CCDC13, CCDC14, CCDC141, CCDC142, CCDC15, CCDC150, CCDC154, CCDC157, CCDC158, CCDC170, CCDC171, CCDC178, CCDC18, CCDC180, CCDC181, CCDC185, CCDC191, CCDC27, CCDC3, CCDC50, CCDC66, CCDC78, CCSER1, CCT6B, CD101, CD109, CD163, CD163L1, CD1D, CD200R1, CD207, CD276, CD36, CD3G, CD44, CD96, CDC25C, CDH24, CDH26, CDHR4, CDK5RAP2, CDKL1, CDKL3, CDKL4, CEACAM18, CEACAM4, CENPF, CENPU, CEP112, CEP126, CEP131, CEP135, CEP15, CEP152, CEP162, CEP164, CEP192, CEP250, CEP290, CEP295, CEP63, CEP72, CEP83, CEP89, CEP95, CERKL, CES1, CES5A, CETP, CFAP100, CFAP184, CFAP206, CFAP299, CFAP43, CFAP44, CFAP46, CFAP54, CFAP58, CFAP61, CFAP69, CFAP91, CFAP96, CFHR4, CGNL1, CHD1L, CHI3L1, CHIA, CHIT1, CHRNA5, CHRNB3, CHTF18, CIAO3, CIAPIN1, CIBAR1, CILP, CILP2, CIMIP2A, CIMIP2C, CIP2A, CIRSR, CLCA1, CLCA4, CLCC1, CLCNKA, CLEC14A, CLEC4D, CLHC1, CLTCL1, CMA1, CMYA5, CNBD1, CNDP1, CNGA1, CNGB3, CNKSR1, CNR2, CNTLN, CNTN6, CNTRL, COG1, COL17A1, COL18A1, COL20A1, COL21A1, COL22A1, COL24A1, COL28A1, COL5A3, COL6A2, COL6A5, COL6A6, COL7A1, COL9A1, COMMD4, COMP, CORIN, COXFA4L3, CP, CPA1, CPAP, CPLANE1, CPNE1, CPNE3, CPQ, CPS1, CPSF1, CPVL, CPZ, CR1L, CRACR2A, CRB1, CRB2, CRHR2, CRIP3, CROCC, CROCC2, CRYBB3, CRYBG1, CRYBG2, CSN1S1, CSPP1, CST7, CSTL1, CTBP2, CTC1, CTSH, CUBN, CUL7, CUL9, CWF19L2, CWH43, CYP1A2, CYP21A2, CYP24A1, CYP2C8, CYP3A4, CYP3A5, CYP4A22, CYP4F11, CYP4F12, CYP4V2, CZIB, DAO, DAW1, DBH, DCHS2, DCLRE1A, DCST1, DCT, DDIAS, DDN, DDX47, DDX55, DDX60L, DENND2C, DENND3, DEPDC1, DEUP1, DGKQ, DGKZ, DHRS1, DHRS12, DHRS7C, DIS3, DISC1, DISP1, DMBT1, DMGDH, DMKN, DMXL1, DNAAF1, DNAAF2, DNAAF3, DNAH1, DNAH10, DNAH11, DNAH14, DNAH17, DNAH2, DNAH3, DNAH5, DNAH6, DNAH7, DNAH8, DNAH9, DNAI1, DNAI4, DNAI7, DNAJA1, DNAJB13, DNAJC10, DNHD1, DNMT3A, DNPEP, DOCK6, DPEP2, DPH1, DPP3, DPP7, DPY19L4, DPYSL4, DRC11, DRC8, DSEL, DSG2, DSG3, DSG4, DTNB, DUOX1, DUOX2, DUOXA2, DUSP23, DYNC2H1, DYNC2I2, DYSF, DZANK1, EAPP, ECE2, ECH1, ECM2, ECT2L, EDEM2, EDIL3, EEF1AKMT3, EFCAB13, EFCAB3, EFCAB5, EFCAB6, EFCAB7, EFCC1, EFHC1, EGFL7, EGFLAM, EHBP1L1, EHHADH, EIF2AK4, EMILIN2, EML2, EML6, ENDOV, ENGASE, ENPEP, ENPP3, ENTPD3, ENTPD7, ENTPD8, ENTR1, EPB41L4A, EPB42, EPHA10, EPS8L1, EPS8L3, EPYC, ERAP1, ERCC2, ERI2, ERICH3, ERICH5, ERICH6, ERICH6B, ERMP1, ERO1B, ESPN, ESR2, ESYT3, ETFB, ETFDH, EVC, EVC2, EVI5, EVPL, EXD3, EXO1, EXOG, EXOSC9, EXPH5, EYS, F11, F13B, FAABTP, FAM149B1, FAM151A, FAM161B, FAM184B, FAM186A, FAM186B, FAM194C, FAM20A, FAM222A, FAM89A, FAN1, FANCA, FANCD2OS, FANCG, FANCI, FANCM, FAT1, FAT2, FBF1, FBH1, FBLN2, FBN3, FBXL13, FBXL4, FBXL6, FBXO40, FBXW10, FBXW8, FCER2, FCHSD1, FCRL2, FCRL3, FCRL4, FCRL6, FCSK, FEM1A, FER1L6, FES, FGD4, FGF4, FGFBP3, FGL1, FGL2, FHOD1, FIG4, FKBP15, FKBP6, FLACC1, FLII, FLYWCH1, FMO3, FMO4, FNDC4, FOXK2, FPGT, FPGT-TNNI3K, FRAS1, FREM3, FRK, FRMPD2, FRYL, FSCN2, FSIP1, FSIP2, FTCD, FUT2, FXYD3, FYB2, FYCO1, G6PC2, GADL1, GALM, GALNT10, GALNT15, GALNT8, GASK1B, GBE1, GBP6, GBP7, GCA, GCAT, GCFC2, GCKR, GDPD3, GDPD4, GEMIN4, GEN1, GGCX, GGN, GIPR, GJB2, GJD3, GK2, GLB1L2, GLB1L3, GLE1, GLO1, GMCL1, GNAT2, GNL3, GNPTAB, GOLGA3, GOLGA6L2, GOLGA8H, GOLGB1, GPANK1, GPAT3, GPNMB, GPR135, GPR149, GPR151, GPR153, GPR155, GPR158, GPRC5A, GPRC6A, GRAMD1C, GRAMD2A, GREB1, GRIN3B, GRK4, GRM6, GSAP, GSDMA, GSDME, GSG1L2, GSN, GSTM4, GTSE1, GUCY2C, GUF1, GYG1, GYS1, GYS2, H4C16, H6PD, HAP1, HARS2, HAUS3, HAUS6, HAUS8, HAVCR1, HAX1, HBP1, HDHD3, HELB, HELQ, HELZ2, HENMT1, HEPACAM2, HEPHL1, HERC1, HERC3, HERC6, HEXA, HEYL, HFM1, HGFAC, HHAT, HHLA1, HIP1R, HK3, HLA-A, HLA-DPA1, HLCS, HLTF, HMCN1, HMMR, HNF4G, HOXD1, HOXD10, HPF1, HPR, HPS5, HPS6, HRC, HSD17B11, HSPG2, HTR2B, HTR3B, HTR3C, HUS1, IARS1, IBA57, ICAM3, IDUA, IFIH1, IFNL2, IFT43, IFT74, IFT80, IFT81, IFT88, IGFN1, IGHMBP2, IGLL5, IGSF10, IGSF22, IGSF5, IL17B, IL17RB, IL17RC, IL22RA2, IL5RA, IMMT, IMP3, INSRR, INTU, IQCE, IQCH, IQGAP2, IRAK2, IRAK3, IRGQ, ITGA10, ITGA2, ITGA7, ITGA8, ITGAD, ITGB3BP, ITGB7, ITIH1, ITIH2, ITIH3, ITIH4, IZUMO3, IZUMO4, JMJD7-PLA2G4B, JMJD8, KANK1, KANK4, KBTBD12, KBTBD13, KCNA5, KCNAB1, KCNH6, KCNH8, KCNS1, KCNU1, KEL, KHK, KIAA0586, KIAA0753, KIAA1586, KIAA1755, KIAA2012, KIF14, KIF16B, KIF17, KIF19, KIF20B, KIF24, KIF27, KIF2B, KIF6, KIFC2, KLB, KLC3, KLHDC4, KLHL27, KLHL35, KLHL38, KLHL8, KLK12, KLK2, KLRK1, KMT2D, KNTC1, KRABD2, KRR1, KRT26, KRT72, KRT73, KRT76, KRTAP10-11, KRTAP4-7, KRTAP6-3, KRTCAP3, KSR1, KYAT1, L1TD1, L3MBTL1, LAIR2, LAMA1, LAMA2, LAMA3, LAMA4, LAMA5, LAMB1, LAMB2, LAMB4, LAMC3, LARGE2, LARP1, LARS2, LBP, LCN15, LCN6, LCT, LDHAL6A, LDLR, LETM2, LIG3, LILRA1, LILRB1, LILRB4, LILRB5, LINGO4, LINS1, LIPI, LIPJ, LLGL2, LMF1, LMF2, LMOD3, LOC400499, LOXHD1, LPA, LRIG2, LRIT1, LRIT2, LRIT3, LRP11, LRP2, LRP4, LRRC27, LRRC39, LRRC40, LRRC53, LRRC56, LRRC69, LRRC70, LRRC71, LRRC8E, LRRC9, LRRCC1, LRRD1, LRRFIP2, LRRIQ1, LRRIQ3, LRRK2, LRTM1, LSG1, LSR, LSS, LTB4R2, LTV1, LY75, LY75-CD302, LY9, LZTR1, MACC1, MAD1L1, MAGEF1, MAK, MALRD1, MAMDC4, MAN2B1, MAN2B2, MAN2C1, MAP10, MAP9, MAPK12, MAPT, MARCHF10, MARS1, MAST4, MATCAP2, MCCD1, MCF2L2, MCTP2, MDC1, MDH1B, MDN1, MEAK7, MEFV, MEGF10, MEGF11, MEGF6, MELK, MELTF, MEP1A, MFRP, MFSD1, MGAM, MGAT4D, MIB1, MICAL1, MICALL2, MICU2, MIPEP, MIS18BP1, MITD1, MKI67, MLANA, MLKL, MMP1, MMP10, MMP19, MMP2, MMP7, MMP8, MMS19, MMUT, MOGAT1, MOGS, MOK, MOSMO, MOXD1, MPDZ, MPL, MPP3, MPZL2, MPZL3, MRE11, MROH2A, MROH2B, MROH6, MROH7, MROH8, MRPS31, MS4A18, MS4A6A, MSLN, MSR1, MST1, MTFR1, MTHFD1L, MTMR11, MTNAP1, MTO1, MTREX, MTUS1, MUC12, MUC16, MUC17, MUC19, MUC22, MUC4, MUC6, MUTYH, MX1, MYBPC2, MYBPH, MYCBPAP, MYCT1, MYH1, MYH13, MYH15, MYH2, MYH4, MYH6, MYH7B, MYH8, MYL5, MYLK3, MYLK4, MYO10, MYO15A, MYO1A, MYO1H, MYO3A, MYO5C, MYO7A, MYO7B, MYOF, MYOM1, MYOM2, MYOM3, MYOZ3, MZF1, N4BP2L2, NAA16, NAALAD2, NAALADL1, NACAD, NACC1, NAT10, NBAS, NBEAL1, NBPF3, NBR1, NCAM1, NCAPD2, NCAPG, NCF2, NCOA1, NCR3LG1, NDUFS1, NEB, NEBL, NEIL1, NEK1, NEK3, NEK4, NEK5, NELL1, NEU3, NFAT5, NFE2L3, NFKBIE, NFRKB, NIBAN1, NIBAN3, NIN, NINL, NLN, NLRP11, NLRP12, NLRP13, NLRP14, NLRP2, NLRP5, NLRP8, NLRP9, NLRX1, NME8, NOC2L, NOL7, NOP53, NOTCH4, NOXO1, NPC1L1, NPHS1, NPSR1, NR0B2, NRAP, NSUN6, NT5DC2, NTN3, NUDT13, NUDT19, NUP155, NUP210, NUTM2F, NVL, NWD1, NXPE1, OAS3, OBSCN, OBSL1, OGFOD1, OLFML2A, OPN4, OR13C3, OR1A1, OR1E2, OR2D3, OR2W1, OR4C13, OR51I2, OR5K3, OR5M8, OR6C3, OR6C75, OR6P1, OR8B12, ORC1, OSBPL1A, OTOF, OTOG, OTOGL, OTOL1, OTOP3, OVCH1, OVGP1, P2RX2, P2RX5, P3H1, P4HA2, PAAF1, PABPN1L, PADI1, PADI2, PADI4, PAFAH2, PALD1, PALLD, PANX3, PAPLN, PAQR3, PARD3B, PARP10, PARP15, PARP2, PARP4, PARPBP, PASK, PATE3, PATJ, PATL2, PAX1, PBXIP1, PCDHA10, PCDHA12, PCDHA3, PCDHA4, PCDHA6, PCDHA8, PCDHB12, PCDHB14, PCDHB4, PCDHB5, PCDHB7, PCDHGA10, PCDHGA2, PCDHGA5, PCDHGA6, PCDHGA8, PCDHGB1, PCDHGB4, PCDHGB6, PCNT, PCNX4, PCOLCE, PCSK4, PCSK5, PDCD11, PDCD2, PDCL2, PDE11A, PDE1C, PDE3A, PDF, PDGFRL, PDIA2, PDZRN4, PEAR1, PEG3, PER3, PERM1, PEX11G, PFAS, PGGHG, PGLYRP4, PHKB, PIAS3, PIBF1, PIDD1, PIEZO1, PIEZO2, PIF1, PIGO, PIGQ, PIGT, PIGV, PIGZ, PIK3C2A, PIK3C2G, PIWIL3, PIWIL4, PKD1L1, PKD2L1, PKHD1, PKHD1L1, PKN3, PLA2G3, PLA2G4B, PLA2G4E, PLA2G4F, PLA2R1, PLAAT1, PLB1, PLCB2, PLCD1, PLCD4, PLCE1, PLD1, PLD2, PLD4, PLEC, PLEKHA4, PLEKHG4, PLEKHG4B, PLEKHG6, PLIN2, PLIN4, PLSCR5, PM20D1, PMFBP1, PNLIPRP1, PNPLA3, PNPLA7, PNPT1, POGLUT1, POLA2, POLD1, POLE, POLH, POLI, POLL, POLQ, POLR3B, POLRMT, POP1, POTEC, PP2D1, PPEF2, PPIP5K2, PPM1D, PPM1J, PPM1M, PPP1R36, PPP1R3A, PPP2R3C, PPP3CC, PRAME, PRC1, PRCP, PRDM7, PREPL, PRG3, PRG4, PRIMPOL, PRKG2, PRKRA, PROKR1, PROM2, PROSER3, PRR11, PRR30, PRR5-ARHGAP8, PRRT3, PRSS12, PRSS21, PRSS36, PRSS56, PRUNE2, PRX, PSPH, PTCD1, PTCD3, PTCH2, PTCHD3, PTGES2, PTGIS, PTGR2, PTPN22, PTPRH, PTPRN, PTPRQ, PTRH1, PTX4, PUM3, PVRIG, PXDNL, PYGM, PYROXD2, PZP, QARS1, QRFPR, QRICH2, QTGAL, QTRT1, R3HCC1L, RAB11FIP1, RAB25, RAB44, RABL3, RAD50, RAD52, RAD54L, RAD9B, RADIL, RANBP3L, RARRES1, RARS2, RASAL1, RASAL3, RASSF6, RBKS, RBM23, RBPJL, RDH13, RDH16, RECQL4, RECQL5, REDIC1, REPIN1, RESF1, RETSAT, REXO4, REXO5, RFC3, RFWD3, RFX8, RGP1, RGPD3, RGPD4, RGPD8, RGS12, RGS22, RGS3, RGSL1, RHNO1, RIBC2, RIMOC1, RIMS1, RINL, RIOX2, RITA1, RMND5B, RNF167, RNF168, RNF212B, RNF213, ROBO4, ROS1, RP1, RPGRIP1L, RPS6KB2, RRBP1, RSBN1, RSPH10B, RSRP1, RTBDN, RTCA, RTKN2, RTN3, RTTN, RUFY1, RUSF1, RWDD3, RXFP2, RYR1, SACK1B, SACK1C, SACS, SAMD3, SAMD9, SARDH, SARM1, SAXO1, SAXO5, SAXO6, SBDS, SCAND3, SCEL, SCIN, SCN10A, SCN3A, SCN7A, SCPEP1, SCRN2, SDAD1, SDSL, SEC14L6, SEC16A, SEC31B, SECISBP2, SEL1L2, SELE, SELENON, SEMA3C, SERHL2, SERPINA10, SERPINB10, SERPINB7, SERPINI2, SETD2, SETD6, SETX, SFI1, SFTPC, SGO2, SH2D4A, SH3RF2, SH3TC1, SHARPIN, SHCBP1L, SHOC1, SHPK, SHROOM1, SIAE, SIGLEC1, SIGLEC15, SIGLEC7, SIKE1, SIL1, SIRPB1, SKA3, SKIC2, SLAMF8, SLC10A1, SLC10A5, SLC11A1, SLC12A3, SLC13A2, SLC14A1, SLC15A5, SLC16A11, SLC16A13, SLC16A8, SLC16A9, SLC17A1, SLC22A12, SLC22A14, SLC22A24, SLC25A13, SLC25A24, SLC25A26, SLC25A35, SLC25A41, SLC25A47, SLC26A1, SLC26A3, SLC26A4, SLC26A8, SLC27A3, SLC27A6, SLC28A1, SLC28A2, SLC2A11, SLC2A5, SLC2A8, SLC33A2, SLC35D4, SLC38A10, SLC38A6, SLC3A1, SLC3A2, SLC44A3, SLC44A4, SLC44A5, SLC45A2, SLC46A2, SLC46A3, SLC4A11, SLC5A4, SLC6A16, SLC6A18, SLC6A19, SLC6A7, SLC75A1, SLC7A2, SLC9A9, SLC9B1, SLC9C1, SLCO1A2, SLCO1B1, SLCO1B3, SLCO1B3-SLCO1B7, SLCO1C1, SLCO2A1, SLCO4C1, SLCO5A1, SLCO6A1, SLFN12L, SLFN14, SLFN5, SLPI, SLX4, SMC5, SMPD2, SMTNL1, SMYD1, SMYD4, SNAPC4, SNED1, SNTG2, SNX19, SNX31, SOAT2, SOWAHB, SP7, SPAG17, SPAG5, SPAG6, SPAG8, SPAM1, SPATA17, SPATA21, SPATA31G1, SPATC1, SPDL1, SPEF2, SPICE1, SPIDR, SPINK5, SPIRE2, SPMIP3, SPMIP4, SPNS3, SPOCD1, SPP1, SPPL2C, SPTA1, SPTBN5, SRBD1, SSC5D, SSH1, SSMEM1, SSTR5, STAB1, STAB2, STAP2, STAR, STARD13, STARD5, STARD9, STBD1, STK11IP, STK36, STOML1, STON1, STON1-GTF2A1L, STOX1, STPG1, STRC, SUCLG2, SULT1A1, SULT1A2, SULT1C3, SURF1, SUSD2, SUSD5, SYDE2, SYNE1, SYNE2, SYTL1, SYTL2, SYTL3, SZT2, TAFA3, TAMM41, TARBP1, TAS1R1, TAS1R2, TAS1R3, TAS2R40, TATDN2, TATDN3, TBATA, TBC1D2, TBC1D31, TBC1D32, TBC1D4, TBCD, TCHH, TCOF1, TDRD15, TDRD6, TDRD9, TECPR1, TEDC2, TEKT2, TEKT3, TENT2, TEP1, TET2, TEX14, TEX15, TEX26, TEX44, TG, TGM5, TGM6, TGS1, THADA, THAP5, THAP8, THAP9, THBS3, THBS4, THUMPD3, TIGD4, TIGD7, TJP3, TKFC, TLL2, TLR2, TLR4, TMBIM6, TMC2, TMC4, TMC7, TMCO4, TMEM131L, TMEM143, TMEM168, TMEM175, TMEM176A, TMEM181, TMEM186, TMEM214, TMEM255B, TMEM260, TMEM41A, TMEM59, TMEM63A, TMEM67, TMEM79, TMEM81, TMIGD2, TMOD4, TMPRSS15, TMPRSS5, TMPRSS7, TMPRSS9, TMTC2, TNFRSF13B, TNK1, TNN, TNNI3K, TOP1MT, TOPAZ1, TP53I13, TPD52L1, TPO, TPRA1, TPTE2, TRAFD1, TRANK1, TRAT1, TRDN, TREH, TREML2, TRHDE, TRIB3, TRIM16, TRIM17, TRIM25, TRIM47, TRIM5, TRIM52, TRIM58, TRIM59, TRIM6-TRIM34, TRIM65, TRIM72, TRIOBP, TRIP4, TRMT10A, TRPA1, TRPM1, TRPM2, TRPM4, TRPM5, TRPM7, TRPM8, TRPV2, TSC2, TSPAN18, TSPEAR, TSPOAP1, TSR1, TSSK3, TSTD2, TTC16, TTC19, TTC21B, TTC22, TTC23L, TTC29, TTC3, TTC38, TTC4, TTC5, TTC6, TTF2, TTLL10, TTLL13, TTLL5, TTLL6, TTLL8, TTLL9, TTN, TUB, TUBD1, TUBGCP6, TULP2, TWF1, TXNDC16, TYR, TYRO3, UACA, UBA7, UBAP1L, UGGT2, UGT1A4, UGT2B11, UGT3A1, UGT3A2, ULBP2, ULK4, UMODL1, UNC13D, UNC45A, UNC5CL, UNC80, UNKL, UPK3A, UPP2, URB1, URI1, UROC1, USH2A, USP16, USP35, USP40, USP44, USP6, UTP14C, UVSSA, VEPH1, VILL, VIPAS39, VIPR1, VPS11, VPS13B, VPS13C, VPS51, VPS9D1, VRK2, VRK3, VTN, VWA2, VWA3A, VWA3B, VWA5B1, VWA5B2, VWA8, VWDE, VWF, WASHC5, WDFY4, WDR41, WDR49, WDR59, WDR6, WDR72, WDR83, WDR87, WDR90, WDR97, WFDC1, WFDC8, WFIKKN1, WHAMM, WNK4, WNT10B, WRN, XIRP1, XIRP2, XKR9, XRCC1, XRRA1, XYLB, YIPF7, YY1AP1, ZACN, ZBBX, ZBED11, ZBP1, ZC2HC1C, ZCWPW2, ZDHHC1, ZDHHC13, ZFAND4, ZFP69, ZFR2, ZFYVE16, ZGRF1, ZHX1-C8orf76, ZKSCAN3, ZMPSTE24, ZMYM5, ZNF106, ZNF112, ZNF133, ZNF165, ZNF175, ZNF180, ZNF205, ZNF214, ZNF226, ZNF251, ZNF268, ZNF277, ZNF302, ZNF311, ZNF317, ZNF333, ZNF335, ZNF345, ZNF37A, ZNF408, ZNF432, ZNF45, ZNF451, ZNF461, ZNF484, ZNF543, ZNF546, ZNF571, ZNF573, ZNF585A, ZNF596, ZNF599, ZNF621, ZNF648, ZNF683, ZNF684, ZNF71, ZNF726, ZNF775, ZNF782, ZNF829, ZNF831, ZNF875, ZNHIT6, ZP4, ZRANB3, ZSCAN12, ZSWIM1, ZSWIM2, ZWILCH
